Source: Rummagene, which extracts columns of genes from supplementary tables. Genes are given as human symbols even where the study used another organism, and not in the table's order.

Genes (99): GPX8, CCN1, LAMA3, KITLG, EVA1A, SPATS2L, DDAH1, HDLBP, MID1, TJP1, PIR, YAP1, THAP10, PTPRF, BAIAP2L1, NCKAP1, DSTN, ARL1, TOM1L1, KDELR2, ADAM9, AJUBA, TLCD3A, RND3, RCN1, EPS8, STEAP2, ZNF214, EPB41L4B, LRRC8E, PPIC, ASPH, CALU, LAMC1, MYO1C, ZDHHC9, MET, FRMD6, EPHA2, WWTR1, PLS3, FKBP9, PACSIN3, SDC4, PCGF2, PERP, RAB13, SPR, FAM114A1, LRIG3, ERRFI1, GNG12, PTPN21, S100A16, GNPNAT1, FAT1, LIMA1, NQO1, RHBDF1, CAV1, TCEAL9, NR2F2, ALDH1A3, SDC1, MYO1B, FN1, CCND1, SRPX2, CTTN, TEAD1, TBX3, TMEM54, P4HA2, TEAD3, KIAA1217, TEAD4, SRPX, LURAP1L, CD276, UAP1, TM4SF1, TSPAN12, PARVA, CLDN12, LAMB1, UGDH, SLC39A14, EGFR, CADPS2, KDELR3, RAI14, SH2D4A, EI24, KIRREL1, AMOTL2, SH3D19, FERMT1, BCAR1, SNX7
Column: 8297011.f1.doc-0-Gene
Caption: Table S1: the top-100 correlated genes with STEAP1  Click here for additional data file

Paper: PMC8933652
